Paper: PMC6542720
Gene lists read by software from the paper's tables and supplementary files (Rummagene). Names were converted to human gene symbols, whatever the organism studied; row order is not kept.

Column: v1.xml-Table_2-Gene_Symbol
Genes (9): FECH ALAD CPOX ALAS2 UROS PPOX HMBS UROD ALAS1
